Paper: PMC13763437
Gene lists read by software from the paper's tables and supplementary files (Rummagene). Names were converted to human gene symbols, whatever the organism studied; row order is not kept.

Column: v1.xml-Table_4-MATR3_Correlated_Gene
Genes (24): ZNF644, CNOT8, RASA1, UBLCP1, MBTD1, RBM12, G3BP1, APPBP2, CTDSPL2, SP3, GABPA, CSNK1G3, PRPF40A, SPAST, BCLAF1, SMAD5, GMFB, TOP2B, RBM27, ZBTB33, UBTD2, DDX6, PPIP5K2, CREB1

Column: v1.xml-Table_4-MATR3_Correlated_Gene_1
Genes (24): DCAF17, SRSF10, MED13, DDX46, ZNF146, ZFP91, CEP57, STAG2, CHML, APC, CUL5, PHF6, DCP2, TNPO1, SIRT1, TRUB1, SLC71A1, LANCL1, AGGF1, SMARCAD1, NUDT21, WDR36, GPALPP1, SCAF8

Column: v1.xml-Table_5-MATR3_Correlated_Gene
Genes (25): RNPEPL1, JMJD8, TRAPPC5, GPX4, PEX16, ROMO1, SSNA1, FASTK, NDUFS7, SLC66A1, TRAPPC1, ELOB, MRPL41, NDUFAF3, MIF, E4F1, TMEM11, MRPL53, SHARPIN, CPTP, SMIM29, GUK1, BLOC1S1, NDUFS8, ANTKMT

Column: v1.xml-Table_5-MATR3_Correlated_Gene_1
Genes (25): SIPA1, SELENOO, CCM2, CIAO2B, TREX1, DGKZ, TAF10, FBXL15, NDUFA3, ABHD17A, UQCR10, MRPL23, ANKRD13D, PSMG4, VPS28, ACOT8, ADRM1, EXOSC4, IDH3G, POLR2I, MRPL55, FAM50A, LIN37, ZDHHC24, SDF2L1
